Gene lists read by software from the paper's tables and supplementary files (Rummagene). Names were converted to human gene symbols, whatever the organism studied; row order is not kept.

Genes (407): SLC16A3, SLC5A3, SLC26A6, SLC45A1, SLC4A3, SLCO4C1, SLC1A4, SLC35E3, SLC6A18, FLVCR1, SLC31A2, XPR1, SLC28A1, SLC37A3, SLC12A2, SLC32A1, SLC4A5, SLC22A13, SLC29A2, SLC13A4, SLC38A11, SLC35A3, SLC37A2, SLC16A4, UCP3, SLC25A12, SLC15A3, SLC25A29, SLC22A2, SLC36A4, SLC30A5, SLC5A2, SLC38A3, SLC6A17, SLC25A39, SLC26A7, SLC6A13, SLC45A3, SLC12A1, SLC35E2B, SLC39A7, SLCO1B3, SLC25A47, SLC39A6, SLC22A4, SLC19A2, SLC35F3, UCP1, SLC4A1, SLC22A17, SLC47A1, SLC41A1, SLC39A3, SLC30A3, SLC8A1, SLC16A10, SLC25A33, SLC46A3, SLC30A7, SLC25A28, SLC4A2, SLC25A35, SLC26A4, SLC27A1, SLC29A1, SLC48A1, SLC2A10, SLC25A40, SLC39A1, SLC46A2, SLC22A5, SLC10A4, SLC27A6, SLC13A1, SLC44A1, SLC49A4, SLC25A13, SLC39A14, SLC7A1, SLC9A6, SLC27A3, SLC35G3, SLC25A19, SLCO2A1, SLC33A2, SLC22A10, SLC33A1, SLC35F6, SLC5A10, NPC1, SLC31A1, SLC35F4, SLC25A2, SLC12A9, SLC7A2, SLC25A16, SLC30A4, SLC7A7, SLC35D2, SV2B, SLC3A2, SLC1A1, SLC24A5, SLC35A5, SLC39A2, SLC25A27, SLC9A2, SLC6A4, SLC7A4, SLC30A2, SLC26A8, SLC35D1, SLC39A12, SLC4A7, SLC38A7, SLC36A2, MFSD2A, SLC7A8, SLC6A2, SLC16A8, SPNS3, SLC40A1, SLC6A5, SLC6A8, SLC28A2, SLC41A3, SLC16A6, SLC25A14, LETM2, SLC17A1, SLC12A7, SLC2A6, NPC1L1, SLC35F1, SLC12A4, SLC1A5, SLC23A3, SLC35E4, SLC17A4, SLC35C1, SLC25A43, SLC61A1, SFXN1, SLC60A1, SLC16A7, SLC6A6, SLC39A8, SLC38A8, SLC30A1, SLC15A4, MAGT1, SLC26A5, SLC18A3, SLC29A4, NIPAL1, SLC4A9, SLC10A1, SLC26A9, SLC19A3, SLC46A1, SLC9A9, SLC41A2, SV2A, SLC7A14, SLC4A4, SLC37A1, SLC22A23, SLC25A20, SLC5A5, SLC12A6, SLC25A5, SLC16A14, NIPAL4, SLC25A21, SLC7A9, SLC6A16, SLC17A6, SLC15A1, SLC25A26, SLC45A4, SLC10A5, SLC12A8, SLC35G2, SLC2A14, SLC5A12, SLC47A2, SLC2A2, SLC24A3, SLC38A5, SLC24A2, SLC10A2, SLC15A2, SLC30A9, SLC25A53, SLC8A2, SLC35F2, SLC25A41, TUSC3, SLCO1A2, SLC35B3, SVOPL, SLC22A16, SLC16A5, SLC25A38, SLC5A4, SFXN3, SLC4A10, SLC35E1, SPNS2, SLC1A3, SLC2A13, SLC6A15, SLC17A9, SLC5A1, SLC35B1, SLC10A6, SLC39A5, SLC35D3, MTCH2, SLC22A6, SLC38A6, SLC25A17, SLC30A6, SLC16A9, SLC2A4, SLC35G5, SLC9A4, SLC34A2, SLC67A1, SLC38A4, SLC25A11, SLC45A2, NIPAL3, SLC44A2, SLC2A11, SLC34A1, SLCO1B1, SLC12A3, SLCO5A1, SLC9B1, SLC25A22, SLC25A45, SLC35F5, SLC18A1, SLC30A10, SLC6A1, SLCO1C1, NIPAL2, SLC38A1, SLC25A24, SLC16A13, SLC25A52, SLC25A18, SLC25A42, SLC17A7, SLC22A24, SLC7A5, SLC27A2, SLC25A25, SV2C, SLC19A1, SVOP, SLC2A9, SLC35B2, LETM1, SLC30A8, SLC1A7, SLC25A34, SPNS1, SLC2A1, SLC9A1, TMEM165, FLVCR2, SLC5A7, SLC38A10, SLC16A1, SLC16A11, SLC7A6, SLC2A8, SLC7A10, SLC26A3, SLC1A6, SLC22A25, SLC44A5, SLC22A15, SLC36A1, SLC25A31, SLC49A3, SLC26A11, SLC4A8, SLC25A4, SLC24A1, SLC43A2, SLCO4A1, SFXN5, SLC38A9, SLC7A3, SLC9A8, SLC6A19, SLC37A4, SLC9B2, SLC12A5, SLC10A3, SLC22A11, SLC17A3, SLC25A51, UCP2, SLC34A3, SLC25A32, SLCO6A1, MTCH1, SLC6A12, SLC5A8, SLC3A1, SLC27A4, SLC2A5, NIPA1, SLC16A2, SLC26A2, SLC25A23, SLC6A9, SLC43A1, SFXN2, SLC35B4, SLC35G6, SLC23A1, SLC35H1, SLC18B1, SLC38A2, SLC5A11, SLC22A8, SLC6A7, SLC17A2, SLC9A3, MPC2, SLC27A5, SLC1A2, SLC39A10, SLC39A4, SLC20A2, SLC13A2, SLC25A1, SLC17A5, SLC25A36, SLC39A11, SLC25A30, SLC29A3, SLC35D4, SLC25A6, SLC25A44, SLCO3A1, SLC44A4, SLC35A2, SLC10A7, SLC35G1, SLC22A9, SLC39A9, SLC22A12, SLC11A2, SLC5A6, SLC22A7, SLC35A4, SLC2A7, SLC6A3, SLC2A12, SLC25A10, SLC39A13, SLC9A5, SLC22A1, SLC6A20, SLC13A5, SLC9A7, SLC18A2, SLCO2B1, SLC25A15, SLC4A11, SLC9C1, SLC11A1, SLC6A11, SLC2A3, SLC25A3, SLC20A1, SFXN4, SLC24A4, SLC16A12, SLC8A3, SLC52A3, MFSD2B, SLC28A3, SLC7A11, SLC6A14, SLC44A3, LETMD1, SLC22A3, SLC7A13, SLC35A1, SLC25A37, SLC5A9, SLC26A1, SLC9C2, SLC23A2, SLC25A46, SLC43A3, SLC17A8, MPC1, SLC13A3, NIPA2
Column: DataSheet2.xlsx-Supplementary_Table_4-Unnamed_1
Caption: Click here for additional data file

Genes (403): SLC22A17, SLC12A6, SLC38A10, SLC13A2, SLC16A14, SLC37A2, SLC25A1, SLC9B1, SLC4A7, SLC3A1, SLC25A17, SLC35D1, MTCH1, SLC22A10, SLC6A12, SVOPL, SLCO6A1, SLC26A5, SLC25A39, SLC38A8, SLC5A2, SLC25A53, SLC16A10, SLC39A5, SLC38A9, SLC24A2, SLC39A9, SLC35E2B, SLC46A2, SLC36A2, SLC7A14, SFXN3, SLC9A6, SLC9A7, SLC25A21, SLC5A8, SLC45A3, MAGT1, SLC17A7, SLC12A4, SLC38A4, SLCO2A1, SLC12A5, SLC25A40, XPR1, SLC6A3, SLC22A5, SLC5A9, SLC5A1, SLC44A5, SV2A, SLC35G3, SLCO4A1, SLC10A1, SLC13A4, SLC25A33, SLC25A23, SLC6A19, SLC25A36, SLC29A3, SLC9B2, SLC26A7, SLC6A16, SLC12A8, SLC49A4, SLC25A32, SLC38A5, SLC13A5, SLC26A3, SLC1A1, SLC12A7, SLC25A30, SLC2A6, SLC2A3, SLC25A24, SLC26A8, MPC1, UCP1, NPC1L1, SLC35B2, SLC6A7, SLC10A3, SLCO4C1, SLC44A3, SLC19A2, SLC22A4, SLC25A18, SLC36A4, SLC22A8, SLC11A2, SLC30A3, SLC4A9, SLC2A12, SLC6A5, SLC7A11, SLC20A2, SLC23A1, SLC39A8, SLC39A12, SLC1A4, SLC11A1, SFXN1, SLC27A3, SLC67A1, SLC45A4, SLC40A1, SLC29A4, NIPAL1, SLC2A14, SLC25A13, SLC25A14, SLC28A3, SLC37A4, SLC22A2, SLC27A4, SPNS3, SLCO1B3, SLC17A9, SLC6A18, SLC34A1, SLCO3A1, SLC9A2, SLC17A1, SLC26A2, SLC5A11, SLC7A7, SLC39A3, SLC10A2, FLVCR1, SLC6A14, SLC22A15, SLC22A3, SLC16A3, SLC25A29, SLC36A1, SLC35C1, SLC7A8, SLC25A44, SLC13A1, SLC22A6, SLC34A2, SLC10A5, SLC2A5, SLC22A7, SLC27A5, SLC28A1, SLC35F6, SLC25A51, SLC30A8, SLC25A43, SLC31A1, SLC35D4, SLC17A2, SLC19A1, SLC24A4, SLC16A7, SLCO1B1, SLC3A2, SLC23A2, MTCH2, SLC26A11, SLC41A1, SLC5A4, SLC35A5, LETMD1, NIPA2, SLC25A28, NIPAL3, SLC18A1, SLC29A2, UCP2, SLC30A1, SLC46A3, SLC12A2, SLC35F3, SLC6A20, SLC35E3, SLC26A6, SLC22A1, SLC4A11, LETM1, SLC26A9, SLC15A4, SLC35B1, SLC37A3, SLC2A1, SLC22A25, SLC39A11, SLC39A6, SLC34A3, SLC35F2, SLC5A6, SLC16A6, SLC8A2, SLC39A1, SLC39A2, SPNS2, SLC16A5, SLC33A2, SPNS1, SLC7A10, SLC25A52, SLC15A1, SLC1A6, SLC30A6, SLC1A3, SLC9C1, SLC7A2, SLC15A3, NIPAL2, SLC44A4, SLC2A11, SLC10A6, SLC10A7, SLC35A1, SLC19A3, SLC25A27, SLC4A3, SLC18A2, SLC6A8, SLC35E1, SLC6A17, SLC18A3, SLC16A13, SLC6A15, SLC35F4, SLCO1A2, SLC41A3, SLC38A3, SLC38A2, SLCO2B1, SLC30A9, SLC35F5, SLC25A41, SLC1A5, SLC4A1, SLC17A8, SLC39A4, SLC4A10, SFXN4, SLC8A3, SLC2A8, SLC17A3, SLC4A4, SLC7A13, SLC18B1, SLC7A3, SLC7A5, SLC27A6, SLC25A45, SLC6A13, SLC5A10, SLC10A4, SLC29A1, SLC52A3, SLC35G1, SLC44A1, SLC24A5, SLC25A25, SLC28A2, NIPAL4, SLC39A13, SLC16A8, SLC25A4, SLC35H1, SLC25A34, SLC35D3, SLC2A13, TUSC3, SLC30A2, SLC25A22, SLC7A4, SLC35A3, SLC15A2, SLC1A7, UCP3, SLC43A3, MFSD2A, SLC41A2, SLC7A1, SLC35D2, SLC22A13, SLC47A2, SLC17A6, SLC22A9, SLC25A6, SLC25A35, SLC6A9, SLC45A1, SLC17A4, SLC35A2, SLC25A5, SLC35B4, SLC47A1, SLC22A11, SLC31A2, SLC12A3, SLC5A3, SLC2A9, SLC9A9, SLC35B3, SLC25A19, SLC22A24, SLC35G2, SLC46A1, SLC32A1, SLC9A4, SLC45A2, SLC61A1, SLC25A37, SLC9A3, SLC37A1, SLC4A2, SLC1A2, SLC39A10, SLC20A1, SLC30A4, MFSD2B, SLC25A12, SLC39A7, SLC2A10, SLC22A12, SVOP, SLC30A7, SLC25A26, SLC9A8, SLC9A1, SLC27A2, SLC25A46, SLC43A2, SLC12A1, SLC16A11, SLC43A1, SLCO5A1, SLC7A9, NPC1, SLC39A14, SLC16A2, SLC7A6, SLC23A3, SLC5A5, SLC25A3, SLC6A6, SLC25A11, SLC22A16, SLC9A5, SLC48A1, SLC26A4, SLC60A1, SLC27A1, SFXN5, SLC30A10, SLC5A7, NIPA1, SLC25A31, SLC24A1, SLC12A9, SLC17A5, SLC38A6, SLC8A1, SLC38A11, LETM2, SLC30A5, SLC33A1, SFXN2, SLC25A15, SLC2A2, SLC16A4, SLC9C2, SLC6A11, SLC35A4, SLC24A3, SLC25A47, SLC6A4, SLC38A7, SLC6A2, SLC49A3, SLC13A3, SLC16A1, SLC25A38, SLC44A2, SLC4A8, SLC25A16, SLC22A23, SLC26A1, SV2C, SV2B, SLC35F1, SLC25A10, SLC2A4, SLC16A9, SLC6A1, FLVCR2, SLC5A12, SLC4A5, SLC25A42, MPC2, SLC35E4, SLC16A12, TMEM165, SLC25A20, SLC38A1, SLCO1C1
Column: DataSheet2.xlsx-Supplementary_Table_5-Unnamed_1
Caption: Click here for additional data file

Genes (412): SLC4A4, SLC43A1, SLC27A4, SLC5A3, SLC22A11, SLC22A12, SLC22A3, SLC8A2, SLC24A2, SLC9A7, SLC36A3, SLC25A10, SLC35E4, LETM1, SLC19A1, SLC26A3, SLC6A14, SLC22A6, MFSD2A, SLC6A17, SLCO6A1, SLC30A6, SLCO4A1, SLC11A2, SLC25A14, SLC25A12, SLC25A51, SLC27A1, SLCO4C1, SLC22A9, MPC1, SLC26A8, SLC16A2, SLC39A12, SLC22A2, SLC2A3, SLCO2A1, SLC22A24, SLC39A8, SLC49A4, SLC28A2, SLC39A10, SLC17A2, SLC4A10, SLC35A5, SLC25A5, SLC30A10, SLC45A2, SLC25A47, SLC35E1, SLC10A2, SLC19A3, SLC13A5, SLC9A5, MFSD2B, SLC47A2, SLC35F4, SLC26A7, SLC6A3, SLC2A4, SLC38A5, SLC7A1, SLC12A8, SLC5A12, SLC6A4, SLC19A2, SLC52A3, SLC49A3, SLC16A14, SLC31A2, FLVCR2, SLCO1C1, SVOPL, NIPA2, SLC16A5, SLC4A11, SLC35B4, SLC17A7, SLC4A3, SLC30A5, SLC35C1, SLC12A5, SLC6A19, FLVCR1, SLC9C2, SLC22A5, SLC5A5, SLC23A1, SLC25A28, SLC30A9, SLC10A4, NIPA1, SLCO1B1, SLC15A4, SLC35A4, SLC29A2, SLC25A6, SLC39A3, NIPAL3, SLC16A10, SLC40A1, SLC20A2, SLC4A9, SLC25A44, SLCO2B1, SLC35F6, NIPAL2, SLC47A1, SLC6A13, SLC16A3, SLC39A6, SLC38A6, SLC6A6, SLC5A4, SLC25A33, SLC6A7, SLC20A1, SLC30A8, SLC39A5, SLC6A2, SLC25A45, SLC12A9, SLC27A3, SLC24A5, SLC28A3, SLC13A1, SLC5A1, SLC9A1, SVOP, SLC39A11, SLC18A2, SLC25A16, SLC30A2, SLC35E3, SLC38A2, SLC18A3, SLC25A34, SLC29A4, SLC6A12, SLC5A2, SLC15A1, SLC2A9, SLC1A7, SLC7A6, SLC29A3, SLC24A1, SLC25A31, SLC6A18, SLC28A1, SLC35F2, MPC2, SLC12A6, SLC5A10, SLC30A7, SLC10A7, SLC45A3, SLC25A13, SLC9C1, SLC22A15, SLC22A16, SLC22A23, SLC43A2, SLC35G1, SLC46A3, SLC6A15, SLC4A1, SLC2A12, SLC34A3, SLC15A2, SLC34A2, TMEM165, SLC27A5, SLC1A1, SLC46A1, SLC39A14, SLC35B1, SLC48A1, SLC26A6, SLC5A6, SFXN2, SLC16A4, SLC9B1, SLC16A13, SLC2A14, SLC29A1, SLC26A5, SLC9A3, SLC41A3, SLC25A23, SFXN1, SLC2A2, SLCO1A2, SLC44A5, SLCO1B3, SLC27A6, SLC2A10, SLC7A7, SLC37A1, SLC13A3, UCP3, SLC41A2, SLC16A11, MAGT1, SLC24A4, SLC25A26, SLC38A7, SV2A, SLC1A3, SLC31A1, SLC61A1, SLC10A5, SLC4A2, SLC16A1, SLC25A42, SLC7A4, SLC39A13, SLC17A3, SLC37A3, NIPAL1, SLC7A9, SLC25A2, SLC22A7, SLC25A41, SLC6A20, SLC25A15, SFXN3, SLC9A9, SLC35F3, SLC46A2, SLC25A37, SLC44A4, SLC25A35, SPNS3, SLC7A10, SLC1A2, SLC35D4, SLC38A1, SLC9A2, SLC35A2, SLC38A11, SLC22A10, SLC41A1, SLC4A7, SLC26A9, SLC17A4, SLC26A1, SLC35B2, SLC8A1, SLC25A36, SLC44A1, RHBG, SLC17A5, SLC38A8, SLC35D1, SLCO5A1, SLC35G3, SLC35A3, SLC12A1, SLCO3A1, SLC44A2, SLC25A38, SLC32A1, SLC17A8, NIPAL4, SLC2A13, SLC2A8, SLC25A3, SLC2A11, SLC25A52, SLC10A6, SLC36A4, SLC6A5, TUSC3, SLC25A4, SLC17A9, SLC18B1, SLC7A5, SLC25A53, SLC8A3, SLC25A46, SLC5A9, SLC35G2, SLC12A4, SLC38A9, SLC26A4, SLC10A3, SLC24A3, SLC25A30, SLC5A7, SLC25A29, SLC6A1, SFXN4, SLC36A1, SLC22A4, SLC39A1, SLC2A7, SLC60A1, SLC4A8, SLC25A20, SLC4A5, SLC35E2B, SLC39A7, SLC25A17, SLC25A22, SLC38A4, SLC67A1, SLC1A4, SLC13A2, SLC13A4, SLC22A13, SLC10A1, SLC25A27, SLC3A1, SLC23A2, UCP1, SLC25A18, SLC16A7, SLC38A10, SLC23A3, SLC34A1, MTCH1, SLC17A1, RHAG, SLC35G5, SLC35F5, SLC2A1, SLC37A4, SLC2A5, SLC3A2, SLC22A1, SLC35G6, SLC25A1, SLC35A1, SLC7A3, RHCG, SLC25A25, SFXN5, SLC25A24, SLC33A1, SLC5A8, SLC16A6, LETMD1, SLC11A1, NPC1, SLC26A2, SLC18A1, SLC6A16, SLC30A3, SLC7A2, SLC16A9, SV2B, NPC1L1, SLC35H1, SLC25A43, SLC26A11, SLC30A4, SLC6A11, SLC25A39, SLC25A40, SLC12A7, SLC35D2, SLC37A2, SLC22A17, SLC9A8, SLC39A4, SLC45A4, SLC1A5, SLC7A13, SLC7A14, SLC33A2, SLC16A8, SLC6A9, SLC35B3, XPR1, SLC2A6, SLC38A3, SLC5A11, SV2C, SLC45A1, SLC15A3, LETM2, SLC25A11, SLC35D3, SLC7A8, SLC39A2, SLC1A6, SLC17A6, SLC6A8, SLC27A2, SLC25A19, SLC9B2, SLC39A9, SLC43A3, SPNS1, SLC25A32, SLC9A6, SLC22A25, UCP2, SPNS2, SLC35F1, SLC44A3, SLC36A2, SLC25A21, SLC22A14, SLC12A2, MTCH2, SLC16A12, SLC12A3, SLC7A11, SLC9A4, SLC30A1, SLC22A8
Column: DataSheet2.xlsx-Supplementary_Table_6-Supplementary_Table_6_Differential_analysis_of_SLCs_gene_expression_between_C2-C3_immune-response_and_C4-C6_immuno-quiet_in_TCGA_Pan-cancer_cohort
Caption: Click here for additional data file

Genes (420): SLC16A8, SLC38A5, SLC22A14, SLC16A7, SLC2A8, SLC35A5, SLC7A1, SLC27A2, SLC2A14, SLC35G2, SLC4A9, SLC1A7, NIPAL1, SLC25A29, SLC25A24, SLC34A1, SLC38A4, SLC16A11, SLC52A3, SLC30A10, MTCH1, SLC35E1, SLC35B3, SLC25A53, SLC7A9, SLC41A3, SLC26A4, SLC29A2, SLC29A3, SLC25A1, SLC1A6, SLC7A11, SLC4A5, SLC61A1, SLC9A5, SVOP, SLCO6A1, SLC5A4, SLC4A1, SLC25A21, SLC6A6, SLC22A1, SVOPL, SLC10A1, SLC23A3, SLC6A14, LETMD1, SLC13A5, SLC29A4, SLC35A3, SLC35B4, SLC6A5, SLC7A2, SLC22A24, SLC6A13, SLC45A1, SLC7A13, SLC45A4, SLC30A2, SLC13A1, SLC17A8, SLC35C1, SLC8A1, SLC10A4, SLC2A11, SFXN5, SLC11A1, SLC7A4, SLC4A11, SLC25A28, UCP3, SLC44A5, SLC25A32, SLC25A20, SLC60A1, SLC25A42, SLC7A5, SLC25A12, SLCO3A1, SLC34A3, SLC35D1, SLC25A36, SLC38A11, SLC24A5, SLC38A8, SLC25A38, LETM2, SLC47A1, SLC22A17, SLC12A3, SLC7A6, SLC41A1, SLC20A2, SLC25A23, SFXN1, SLC22A15, SLC16A9, SLC25A6, SLC52A1, SV2A, SLC26A1, SLC35A1, SLC34A2, SLC4A2, SLC13A4, SLC10A5, MTCH2, SLC9B1, SLC35F4, MPC1L, SLC22A31, SLC38A6, SLC23A2, SLC32A1, SLC36A2, SLC39A6, SLC51A, SLC1A4, SLC38A7, SLC25A40, SLC36A4, SLC9B2, SLC1A3, SLC22A13, SLC35D3, SLC27A5, MPC1, SLC20A1, SLC6A18, SLC35F5, SLCO1A2, RHAG, SFXN2, SLC35D4, SLC7A8, SLC2A6, SLC30A1, SLC6A19, NPC1, SLC5A1, SLC25A41, SLC12A1, SLC44A1, SLC30A8, SLC39A5, NIPA1, SLC9A6, SLC10A6, SLC25A51, SLC6A17, SLC17A2, SLC13A2, SLC35B2, SLC9A9, SLC47A2, SLC12A8, SLC25A22, SLC44A2, SLC15A4, SLC16A6, SLCO2B1, SLCO4C1, SLC25A33, SLC35F3, FLVCR1, SLC45A3, SLC25A52, SLC44A3, SLC22A2, SLC24A1, SLC6A2, SLC38A10, SLC17A7, SLC22A3, SLC16A4, SPNS2, SLC7A3, RHCG, SLC46A2, SLC1A5, SLC37A2, SLC30A4, MFSD2B, RHBG, SLC35G3, SLC22A12, SLCO2A1, SLC33A1, SLC17A5, SLCO5A1, SLC5A7, SLC25A27, SV2C, SLC6A4, XPR1, MAGT1, SLC40A1, SLC25A3, SLC18B1, SLC19A3, SLC6A12, SLC35E2B, SLC35E3, SLC16A10, SLC35G1, SLC9C2, SLC28A3, NIPAL4, SLC28A2, SLC19A2, SLC26A5, SLC6A3, SLC39A4, SLC22A5, SLC12A7, SLC25A30, SLC25A37, SLC1A1, SLC22A10, SLC10A2, SLC44A4, SLC5A5, SLC25A47, SLCO1B3, SLC24A4, SLC39A12, SLC26A8, UCP1, SLC26A11, SLC26A6, SLC3A1, SLC22A25, SLC27A1, SLC46A1, SLC22A6, SLC39A13, SLC16A14, SLC27A3, SLC2A1, SLC24A3, SLC37A3, SLC16A5, MFSD2A, SLC25A35, SLC17A4, SLC7A10, SLC37A1, SFXN4, SLC51B, SLC2A13, SLC4A4, SLC25A5, SLC2A10, SLC39A7, SLC36A1, SLC10A3, SLC35E4, SLC22A4, NPC1L1, SLC45A2, SLC25A18, SLC35H1, SLC2A2, SLC38A2, SPNS3, SLC12A9, SLC9C1, SLC16A2, SLC39A8, SLC22A16, SLC25A26, SLC16A12, SLC6A1, SLC18A2, SLC25A31, SLC22A23, SLC31A1, SLC46A3, SLC5A8, SLC35G5, SLC6A15, SLC39A1, SLC16A3, SLC50A1, SLC22A7, SLC30A7, SLC2A9, NIPAL3, SLC25A46, SLC15A3, SLC43A1, SLC67A1, SLC28A1, SLC5A11, SLC9A7, SLC35F2, TMEM165, SLC17A3, LETM1, SLC48A1, SLC39A3, TUSC3, SLC26A2, SLC30A6, SLC2A3, SLC38A3, SLC35F1, SLC39A14, SLC6A11, SLC2A12, SLCO1B1, SLC8B1, SLC1A2, SLC9A1, SLC18A3, SLC4A7, SLC22A8, SLC2A7, SLC12A2, SLC12A5, SLC49A4, SLC25A43, FLVCR2, SLC8A3, SLC30A9, SLC16A13, SLC35D2, SLC5A12, SLC5A9, SLC37A4, NIPA2, SLC39A11, SLC3A2, SLC26A3, SLC6A8, SLC25A16, SLC25A10, SLC2A4, SLC22A9, SLC31A2, SV2B, SLC17A1, SLC10A7, SLC39A10, SLC5A2, SLC43A2, SLC13A3, SLC29A1, SLC7A14, SLC43A3, SPNS1, SLC35F6, SLC25A2, SLC25A17, SLC30A3, SLC4A3, SLC24A2, SLC38A1, SLC25A25, SLC15A2, SLC9A8, UCP2, SLC7A7, SLC26A7, SLC6A20, SLCO4A1, SLC4A8, SLC35A4, SLC25A39, SLC8A2, SLC30A5, SLC38A9, SLC25A4, SLC36A3, SLC17A9, SLC27A4, SLC4A10, SLC9A2, SLC16A1, SLC25A13, SLC49A3, SLCO1C1, SLC39A9, SLC9A4, SLC25A45, SFXN3, SLC15A1, SLC25A19, SLC26A9, SLC23A1, SLC25A11, SLC9A3, SLC17A6, SLC25A14, SLC41A2, MPC2, SLC52A2, NIPAL2, SLC6A16, SLC25A15, SLC18A1, SLC2A5, SLC5A6, SLC6A7, SLC6A9, SLC39A2, SLC27A6, SLC35G6, SLC12A4, SLC19A1, SLC5A10, SLC25A34, SLC12A6, SLC22A11, SLC25A48, SLC11A2, SLC35B1, SLC25A44, SLC35A2, SLC33A2
Column: DataSheet2.xlsx-Supplementary_Table_7-Unnamed_1
Caption: Click here for additional data file

Genes (21): SLC34A2, SLC44A4, SLC35A2, SLC45A2, SLC12A8, SLC16A10, SLC4A4, SLC43A1, SLC7A11, SLC27A2, SLC38A3, SLC17A7, SLC25A27, RHAG, SLC1A2, SLC10A7, SLC2A4, SLC25A42, SLC6A1, SLC6A14, SLC24A5
Column: DataSheet2.xlsx-Supplementary_Table_8-Unnamed_1
Caption: Click here for additional data file

Genes (24): SLC24A5, SLC7A11, NPC1L1, SLC1A2, SLC45A2, SLC4A4, RHAG, SLC34A2, SLC2A4, SLC38A3, SLC6A1, SLC49A4, SLC16A10, SLC12A8, SLC25A42, SLC6A14, SLC52A3, SLC27A2, SLC10A7, SLC25A27, SLC43A1, SLC35A2, SLC44A4, SLC17A7
Column: DataSheet2.xlsx-Supplementary_Table_9-Unnamed_1
Caption: Click here for additional data file

Genes (14): NPC1L1, SLC17A7, SLC16A10, SLC25A42, SLC35A2, SLC6A1, SLC38A3, SLC49A4, SLC2A4, SLC52A3, SLC25A27, RHAG, SLC10A7, SLC1A2
Column: fphar-14-1191262.pdf-4-SLC_gene

Paper: PMC10308049 (part 2 of 2)
